Gene lists read by software from the paper's tables and supplementary files (Rummagene). Names were converted to human gene symbols, whatever the organism studied; row order is not kept.

Genes (5): CNTNAP4 EXOC4 LRRC37A NSF TBC1D21
Column: media-1.xlsx-Table_S6-Table_S6_Genome-wide_significant_P_p_2_61_x_10-6_genes_identified_in_MAGMA_analysis_of_the_discovery_RTV_GWAS
Caption: brainstem, caudate nucleus, pallidum, putamen, and thalamus were used to calculate genetic correlation estimates. **Supplementary Table 1**

Genes (26): ARL17A ARL17B CDC27 CNTNAP4 CRHR1 DMXL2 EFCAB13 EXOC4 FHIP1A GLDN INSYN1 ITGB3 LRRC37A LRRC37A2 LYSMD2 MAVS NPEPPS NSF PANK2 PSMD14 SCG3 SLC4A10 TBC1D21 TBR1 WNT3 WNT9B
Column: media-1.xlsx-Table_S7-Table_S7_Identified_genes_from_the_discovery_RTV_GWAS_used_as_input_for_gene_set_enrichment_analysis; media-1.xlsx-Table_S7-Unnamed_1
Caption: brainstem, caudate nucleus, pallidum, putamen, and thalamus were used to calculate genetic correlation estimates. **Supplementary Table 1**

Paper: PMC10104187
